Paper: PMC13558581
Gene lists read by software from the paper's tables and supplementary files (Rummagene). Names were converted to human gene symbols, whatever the organism studied; row order is not kept.

Column: 41467_2026_72182_MOESM1_ESM.pdf-14-Unnamed_0
Genes (6): KLF5, ZFHX3, NAT1, PSD3, APC, PDE4D

Column: 41467_2026_72182_MOESM1_ESM.pdf-15-Unnamed_0
Genes (6): RBPMS, ZFHX3, APC, PDE4D, KLF5, PSD3

Column: 41467_2026_72182_MOESM1_ESM.pdf-16-gene
Genes (17): IL6ST, BRCA2, PSD3, PTEN, RBPMS, FAS, APC, PDE4D, LRP1B, NAT1, ZFHX3, KLF5, NRG1, CHD1, TP53, EFNA5, CSMD1

Column: 41467_2026_72182_MOESM1_ESM.pdf-17-MSR1
Genes (7): PPP2R2A, ZNF292, GRID1, JAK1, RB1, PDS5B, ATM

Column: 41467_2026_72182_MOESM1_ESM.pdf-18-gene; 41467_2026_72182_MOESM11_ESM.xlsx-Supplementary_Figure_3c_top-gene
Genes (25): WWOX, EPHA7, CDKN1B, CSMD1, CDH13, TP53, PDE4D, BRCA2, PSD3, NRG1, JAK1, LRP1B, ZNF292, CHD1, FAS, APC, NAT1, CDO1, ADGRB3, PTPRD, ZFHX3, IL6ST, MCC, RBPMS, PTEN

Column: 41467_2026_72182_MOESM1_ESM.pdf-21-gene
Genes (10): MYC, PTEN, RB1, KLF5, ATM, TP53, APC, PIK3CA, BRCA2, CDKN1B

Column: 41467_2026_72182_MOESM10_ESM.pdf-10-Unnamed_0; 41467_2026_72182_MOESM10_ESM.pdf-46-Unnamed_7
Genes (7): ZFHX3, RBPMS, NAT1, PSD3, APC, KLF5, PDE4D

Column: 41467_2026_72182_MOESM10_ESM.pdf-12-Unnamed_0
Genes (5): RBPMS, PSD3, KLF5, ZFHX3, APC

Column: 41467_2026_72182_MOESM10_ESM.pdf-18-Unnamed_1
Genes (6): RBPMS, NAT1, KLF5, ZFHX3, PDE4D, PSD3

Column: 41467_2026_72182_MOESM10_ESM.pdf-48-Unnamed_7
Genes (5): PSD3, KLF5, RBPMS, PDE4D, APC

Column: 41467_2026_72182_MOESM11_ESM.xlsx-Figure_1e-gene
Genes (12): APC, NOTCH1, CSMD1, ZFHX3, PDE4D, PTEN, TWIST2, KLF5, CDKN1A, KLF6, PSD3, CLDN1

Column: 41467_2026_72182_MOESM11_ESM.xlsx-Figure_3a-gene; 41467_2026_72182_MOESM11_ESM.xlsx-Supplementary_Figure_3c_bottom-gene
Genes (25): RB1, PDS5B, ATM, CSMD1, ZFHX3, PSD3, PPP2R2A, TP53, PTEN, NRG1, MSR1, LRP1B, CHD1, KLF5, EFNA5, GRID1, NAT1, IL6ST, ZNF292, JAK1, BRCA2, APC, FAS, PDE4D, RBPMS

Column: 41467_2026_72182_MOESM11_ESM.xlsx-Figure_3h-gene
Genes (596): PDS5B, ZFP36L2, FBXL13, PAQR6, PAFAH1B2, KRABD1, KIT, MN1, MADD, CDKN1C, TNFRSF10C, DUSP5, MIF, PPP3CC, MTUS1, NAT1, ARX, TSLIG2, EPS8L2, VDR, AP3S1, DDR2, DUSP22, SH2D4A, ATM, PCDH9, WNT7A, ROBO1, LYST, SHARPIN, RB1, GNAQ, ZMIZ1, SMAD2, ACRBP, EXTL3, THSD1, PEX14, SYNM, DNAI7, BIN3, GATA4, XAF1, PIEZO2, RET, MSR1, VSNL1, ZBTB35, KLF11, ITGA7, CDK19, PDE4D, ZBED8L, SCAPER, PER2, CUL5, BIN1, TFAP2A, RARB, MUC6, CPEB2, SIM2, AHR, FBXO31, FHIT, POU2F3, ANAPC13, SPARCL1, CD38, NOS1AP, TSC22D1, B2M, MYO7A, AK4, TP53BP1, RAP2B, ZCCHC24, CCDC40, CREBBP, STAT1, BMPR2, RBL1, USP12, MME, DOCK6, SOX7, CXCR4, KLK10, PIWIL2, DCC, AOAH, NEDD4, GPX3, ALK, FOXO1, PKP3, PYHIN1, KRAS, INPP5D, NAT2, MAP10, MAP4K1, DACH1, HCAR1, CACNA2D3, ECHDC3, FBXO30, GPRIN1, FOLH1, PIK3CD, CEP95, CADM3, NR1I2, AGRN, ETV6, MSH2, PTEN, ERF, STAT3, CHST14, CCAR2, TP73, CHUK, KL, LARP1, CDKN2A, KDR, BRCA2, LPL, CLN8, MRPL14, CCDC169-SOHLH2, PHLPP2, FGFR1, GRIN1, KIF7, TRIM13, UQCC6, PTPN2, RTN4IP1, EPHA7, FGFR3, CHD5, FJX1, SSBP2, KAT6A, LRRC10B, WWTR1, GRID1, PRDM5, AKR1B1, ZBTB4, SMAD3, PEX10, BHLHE41, ZNF653, SMARCA1, CES4A, MTA3, ARB2A, S100A2, SDHD, OLFM4, ZNF655, WDR48, MAPK10, HECA, PLXNC1, KLF5, HCN3, KRT19, PGR, MGMT, PTCH1, ZNF292, SCARB1, EIF4E3, EBF3, AMZ2, BNIP3L, ZNF682, RASAL2, MXI1, ARID5A, UVRAG, PTK2B, CFTR, ESR1, COPS2, NKX3-1, VMA22, ATXN7L1, SOCS2, KLF10, HACE1, COPS7A, STAT5A, DICER1, CD44, TRPC7, RPA1, CLDN1, PRKAR1A, TWIST2, SCAMP4, MEIS2, TMEM63B, AXIN2, AOX1, ST3GAL4, DOLK, PITX2, LRRC37A3, PDCD4, PRKAR1B, THADA, CPVL, SLC44A3, SLC12A3, ARHGAP39, RINT1, SGK1, ZFR, CCDC60, SOBP, PARD3B, SPRY2, CALCOCO2, EGLN3, EMP1, CHP2, ALDH1L1, SLC35B2, EPB41L3, LATS2, ZNF496, KIN, ZDHHC2, TSLP, CUL4A, PSMG2, TBX2, IFT140, IRAK1BP1, CLU, HOOK2, ZNF738, PDXK, SOX15, CDC73, SNRPN, SMAD4, UFSP1, MUTYH, NBEA, SOHLH2, KMT2C, EDAR, GUK1, TRIB2, UBE3C, FRK, SMAD6, OTUB1, SLC11A1, DPP4, ATG4B, MDC1, UNC5D, AKR1E2, DUSP26, NRG3, COL6A2, NDUFS6, ERAP1, GREM1, SIPA1L3, PRICKLE1, FLT1, IRF8, LEPROTL1, AFAP1L2, TANK, NPR3, ZSCAN20, FKBP4, CNTROB, CCDC160, SP140L, CSMD1, TNFSF12, MBOAT2, EPHX2, CDK12, SPTBN1, CSDE1, RNF223, PRDM1, AMPH, ANKRD54, NEU1, RALGPS1, PPARG, THAP4, LMNA, FLT3, BNC1, SORCS3, GALR1, UNC5B, PTPRG, QKI, PRKCE, NCOR1, TMPRSS11A, EYA4, EXOC2, RASSF3, HTATIP2, WWOX, PLK2, USP42, RBBP8, GNS, HLCS, DKK3, ANXA7, ACVR1C, CYP7B1, INHBB, PAOX, BCL6, PRKG1, BRD9, GADD45B, SLC67A1, ERBB4, ITGB1, CCND1, IFI16, PPFIA1, TP63, ZNF532, VILL, PLEKHH2, APC, BRAF, PPP2R5C, CXXC4, ST14, PAM16, PSD3, MAP3K8, AKR1C2, PCDH10, NUMB, SRGAP3, CEP15, CHMP1A, ESPN, NKAIN1, PLEKHO1, JAK1, KIF13B, WIF1, ANAPC1, DUOXA1, C2, ALOX15B, COL18A1, NFE2L2, RNF34, ADAMTS9, PPP2R2C, DEFB1, FOXC1, PER1, PLCD1, SYN2, ZBTB7C, IRS2, TSPYL1, MESP1, GPRASP1, CSRNP1, BRCA1, MTAP, COL9A2, MCPH1, LMF2, IDH2, LRP1B, NR4A1, RHOBTB2, LRFN4, ZBTB16, GDF7, KDM5A, TGFBR2, ATG4D, DLC1, MCC, MLH1, NDN, ZEB2, TCF7L2, CTNNA3, PPP2R2A, CREM, DUSP4, COMMD6, TACC1, RASSF5, CCDC169, SAMD11, PPARA, SETD2, NDRG1, TRIM35, TMEM169, ARHGEF10, CTDSPL, ZNF350, IL6ST, TUSC3, ERBB2, SP5, ZNF77, SLC29A1, CRABP2, UNC5C, PCID2, EGLN1, SMAD7, FEV, FAT4, RBPMS, STARD13, STOX1, KCNH1, C11orf24, EVX1, SMCHD1, IGIP, EVX2, CELSR1, SLIT2, ADAMTS18, DCAF8, EIF5AL1, RUNX1, SPAG6, MAPK15, ZNF662, GSK3B, NRBP1, NCOA4, LZTS1, PPM1L, FBXO25, DNMT3A, MACROD1, CDKN2B, RNF111, SLC25A44, SLC26A4, MYO1A, FANCA, PPP2CB, EPAS1, SMYD4, CCND3, MAP3K19, MDFI, CTNNBIP1, CCNYL1, DEPDC7, ARL9, FAT1, SEC61A1, KCNJ15, FBXL5, UFL1, INTS6, WT1, EFNA5, ALPL, PALB2, SLC19A1, HIC1, EVC, ERICH1, IAH1, SLC19A3, CYLD, PDLIM2, PIAS1, ZBTB7B, CEBPB, PIK3R2, RBMS3, ARL11, CORIN, KRT18, KIRREL3, UCHL1, WRN, CDC50B, HOXA5, SF3B1, PTPRK, EXTL2, RASSF8, STARD3NL, SOX4, FAS, NAPSA, CDO1, FDFT1, ADAM32, HOXA3, DDX43, PACRG, MUC20, TET2, EPHA3, ZNF366, VPS39, ANXA1, RNF180, CREBZF, ABCC4, DZIP1L, CHD1, RB1CC1, SHANK2, SLC39A7, CDKN1B, ZNF438, LSAMP, SLC25A21, ITGAV, RBL2, EPHB4, ANXA2R, TNFRSF10B, HOXD13, NFKB1, NCOR2, AXIN1, TARBP2, DLEC1, AKAP19, MFAP3, ARID2, IL36R, CDH13, NRP1, EDNRB, ARL6IP5, NRG1, VWA5A, PTPRD, ZFHX3, OPCML, MMRN2, HPCAL1, SCUBE2, PAFAH1B1, SLC7A2, CAMTA1, CCNDBP1, CALML3, TCF4, FILIP1L, ATP10A, GNAS, ALDH1A2, BMPR1A, SPON2, GSDMD, PAX8, TGFBR3, NTRK3, PLEC, PGGT1B, MEAF6, TP53, CBL, RAB11FIP1, LATS1, SLC36A4, DLG1, ABL1, LIFR, ERRFI1

Column: 41467_2026_72182_MOESM11_ESM.xlsx-Figure_4d-gene
Genes (12): CDKN1C, MYC, PLEC, PTCH1, DNMT1, NUMB, RUNX1, CDH1, MUTYH, SMAD1, SF3B1, KLF5

Column: 41467_2026_72182_MOESM11_ESM.xlsx-Figure_5b-d-gene
Genes (984): JDP2, SHISA3, CRNN, FHIT, FRK, BRCA2, PTPN11, OSGIN1, ESRP1, DNAJB1, EGLN1, TNK1, PTPRK, LITAF, TSC2, GANAB, SCUBE2, PCDH17, LGALS7, PLEKHO1, GSTT1, PDLIM4, RITA1, MST1, FOXC1, NDRG4, PRKCE, MYO1A, ASS1, ING1, CACNA2D3, PPP2CA, ATR, RASL10A, SAFB, IKZF2, ING2, TGFBR3, TCF4, GNMT, USP33, DACH1, MARCKS, ZBTB16, HINT1, NNAT, CFTR, CLDN23, FBXW7, KLK10, TFPI2, ERF, PALB2, NPAS2, LHX4, TNFAIP3, CADM1, PRDM5, NOL7, PER2, SLC39A1, RHOB, CDKN1B, HACE1, XRCC5, PTGDR, IGF1, RNF180, HIPK2, SAA1, CDKN1A, TOM1L2, EDA2R, KL, MCPH1, PKNOX1, CABLES1, THBS1, PAX5, SHQ1, AHR, CHST14, HEPACAM, STK11, DUSP6, CUX1, TP53BP2, TBL2, SCGB3A1, SMAD4, NUAK1, GPX3, SOCS1, ING5, EHD3, IER3, ITGA5, MAT2A, MAP3K4, NBN, DENND2D, NOTCH3, ALDH1A2, TFAP2A, PDX1, RASAL2, RAB7A, PCDH10, ANAPC1, IRF4, PITX3, BCL10, PPP1CA, TP53BP1, ACY1, ID4, TES, RASL11A, HOXB13, VEGFA, CAPG, MADD, NFATC1, EPHB4, PROCR, PTPRC, ITGB1, TAGLN, MAP4K1, PLA2G7, TMEFF1, BRINP1, NRBP1, TCHP, NR4A1, PPM1L, DCUN1D3, L3MBTL4, PTPN1, SYK, RTN4, AHNAK, ERBB2, EED, CDK2, CAT, GADD45G, NFATC2, ETS2, CREB3L1, ZBTB18, IKZF3, ABCG5, CTNNA3, TGFB1, TP73, RPL5, RUNX3, CEBPD, FOXO1, LZTS1, GKN1, GSK3B, SIRT2, BEX2, FADD, ZBTB48, CTNNA2, CDX2, STRADA, SERPINI2, CASP5, SLX4, BECN1, RNF8, FBLN1, PCGF2, TGM3, DOK1, AIF1, ZFHX3, LHX6, IDH1, CTNNBIP1, FLT3, UBE2QL1, CTCF, MEIS2, SMCHD1, KLK6, SSBP2, THY1, TTC4, ZFP36, CXXC4, RASSF4, CDH11, TRIM32, EXTL3, NRSN2, PRDM2, PHLPP2, TANK, LRRC4, MAP3K8, EPHB3, BNIP3L, DNAI7, LEFTY1, RPA1, CXCR2, SEC14L2, KLF10, RAD23B, DIRAS3, GJA1, IRF3, TMPRSS11A, CHEK2, OPCML, PLA2R1, GUCY2C, IFI16, HOPX, RPRM, MAX, SPINK7, MAL, RBBP8, RND3, EGR2, DMD, SMARCA4, NRF1, TSC1, BARD1, SYNPO2, PPP2R5C, DACT1, GRIN2A, NF2, PIK3CA, KLF6, CTNND1, RAP1GAP, CDH4, CSF2, RBM14, UNC5D, MUS81, DUSP9, MT1F, THRB, WNT7A, DMTF1, PAIP2, BCR, MSH2, AKT1, MAP2K4, FRS3, ZFP36L2, CD44, SLIT2, KAT5, ADAMTS8, NME1, ARL11, FOXO3, LATS2, PNN, IGFBP7, CDK6, PTPRT, BTK, PTCH2, VIM, INTS6, UBE3C, WFDC1, SALL2, GATA4, IGFALS, MNT, CEACAM1, CHD1, PTPN12, VSNL1, CDO1, CD4, AKAP12, FZD1, DCC, PTPRD, NEDD4L, WWOX, STAT1, MYH9, BRSK1, RAP1A, KANK1, VIL1, GGNBP2, RPL39L, BMF, SPRY4, GALR1, CDC73, SIRT1, HIF1A, SAFB2, RB1CC1, PLA2G2A, DLG1, RASSF2, TGFBR2, WDR11, ZDHHC2, EI24, DLK1, ESR1, MT1G, ROBO1, SMAD2, PHF6, HSP90B1, CCDC154, PEBP1, EAF2, RPS6KA2, PRKAR1A, AIMP1, ZYX, PRAM1, PFN1, SKIL, ADAMTS9, SPARC, UNC5B, NR1I2, TET2, CLU, ILK, CSRNP1, FOXP1, NGFR, IQGAP2, NFKB1, BATF2, PCDH9, CYB5A, FABP3, DUSP26, TCEAL7, RBMS3, EMP2, HIC1, ZIC1, NR0B2, PRR5, SEMA3F, ALOX15, IGFBP5, TRIM62, FZR1, CEP15, GADD45B, TIMP3, PPP2R2C, DMBT1, SMYD4, MCC, IRAG2, ING4, SH2B3, LIMD1, PTPN23, FANCG, SUFU, AMER1, NDRG2, SALL4, HTATIP2, CMTM3, NF1, UFL1, DUSP22, LATS1, ADPRH, ARF1, MST1R, PLCD1, BMPR2, GSTP1, AJAP1, RBBP7, EPHA2, CMTM5, RARB, ZFP82, NUMB, PTPN13, BLCAP, DAB2IP, VEZT, PAX4, ETV6, TRIM35, PLAGL1, ARID1A, ZHX2, RINT1, IGF2R, SMARCC1, CHD5, TSG101, TRIM15, NT5C, CHFR, NTRK3, RAD51C, INPP4B, MXI1, PDGFRL, ANXA1, MLH1, COPS2, MIA2, SIK1, DFFA, RASSF5, NPM1, GTPBP4, DICER1, BANP, TRIM31, ITGAV, MTAP, VWA5A, ANGPTL4, MOB1A, PTPN6, CDKN2C, CUL2, PDSS2, PLD1, TMEFF2, DOK3, TRIM13, MCM9, PKD1, DNMT3A, RANBP9, VPS53, PHB1, RASSF8, HDAC1, MBD4, NAPEPLD, TECTA, AZGP1, TTF1, NR2C2, EFNA5, LRIG3, PF4, PRDM1, ZNF292, APAF1, PIN1, ESR2, FBP1, HNF4A, ITGB3, STAT3, EYA4, NEDD4, MLH3, HCAR2, PHC3, SOX7, SRGAP3, PLK2, PARP1, GPRC5A, ARHGAP29, TRIT1, CADM2, ING3, ITGA7, MT2A, ZBTB7C, BLNK, IGFBPL1, WNK2, SIRT6, SGMS1, YPEL3, GKN2, EXT1, GNAT1, KCNRG, STOX1, PAWR, DPP4, HTRA1, FOXO4, AR, PRODH, PPP2R1B, IRF1, DKK1, SFRP2, GAS1, CTCFL, AFAP1L2, RAB25, HIRA, LSAMP, NHERF1, ARID2, PAQR4, PGR, PPM1A, CXXC5, RNASET2, KDM8, ST13, PIAS1, PROX1, CYLD, DAPK2, RPS6KA6, EMP1, NKX3-1, DEFB1, BASP1, SOCS3, KDM6A, LRRC3B, FOLH1, DPH1, IRX1, PAEP, BRD7, FXN, RUNX1, SOX2, CASP2, DAB2, GADD45A, EPB41L3, PPP2CB, MDC1, RPL10, ESRRB, LTF, SLC5A8, TSPAN32, SPOP, ZMYND10, CBFA2T3, KRT19, ZNF783, CUL1, ARHGEF12, LLGL1, BTG4, USP12, CACNA1D, KMT2C, ATMIN, UNC5A, SYT13, SFRP4, PPP3CC, SHPRH, RBL1, TNFRSF10B, MAPK9, SAMD9L, EPHA1, RNH1, RBMX, NPRL2, BTG3, DSP, PARK7, CDKN1C, EPHA3, CITED2, WNT5A, NIT2, EPAS1, AGTR1, ST3GAL6, DLC1, OLFM4, RHOBTB2, FBXL13, GREM1, AIMP2, ADAMTS18, TSSC4, HTRA3, SYNM, ZC3H10, BIK, ANP32A, NDN, SYN2, RBM4, NDRG1, RTN4IP1, ERRFI1, IGFBP3, CCNDBP1, TMEM127, NEURL1, EZH1, CIZ1, CREBBP, FBXO32, MFSD2A, BCL6B, RBL2, PLCE1, GLIPR1, MT1M, ASCL1, MIA, CD82, PAFAH1B1, KDM3B, KLF4, SFRP1, YAP1, EIF3F, DND1, TSPAN13, HIVEP1, WNT10B, RASAL1, MTSS1, CAV1, TPTE2, HTRA2, NUP98, HIVEP3, ACVR1C, PGRMC2, GORAB, SDHB, DSC3, SRPX, ASXL1, TUSC2, FBXO25, MAPK10, ACHE, HDAC3, OSCP1, LAT2, NRCAM, SPTBN1, NUPR1, TRIO, IL17RD, ST7, UNC5C, TGFBI, WNT11, LRIG1, EXTL2, PRKAA1, RBP1, AHCYL1, BAP1, SIRT3, PHOX2A, TOPORS, VDR, ABCG2, RBM6, BIN1, SCRIB, RNASEL, BNC1, GLI1, DAPK1, SP100, TUSC1, RASSF1, KISS1, CYGB, MARVELD1, RASL10B, HSPD1, SEMA3B, BMPR1A, RIGI, MYO18B, CHST10, DDX3X, ISG15, PPP1R1B, GJB2, TP63, FYRD1, STARD13, CASP8, SPRY2, CLDN1, RHOA, TWIST2, PEG3, UVRAG, PTEN, ARMC5, PRKAA2, SERPINB5, TRIM3, MZB1, CDH17, HACD4, DCN, AOX1, KRIT1, RECK, CIC, VHL, BHLHE41, PCDHGC3, TSLP, TNFSF9, ALOX15B, EEF1E1, NINJ1, CTDSPL, THBD, GBP1, ARG1, CBL, STAT5A, PLXNC1, SLC39A4, CDKN2B, ARB2A, GATA5, BMAL1, TP53, HRG, WIF1, CCAR1, CCAR2, DIRAS1, KLF5, ANXA7, ZBTB4, SIAH1, TPD52, CDH5, UHRF2, ROR2, CPNE7, SPARCL1, PHLDA3, PTPRJ, PRKCB, EEF1A1, SNRPN, RUNX2, DUSP1, CBX5, RASSF10, CAMTA1, CUL5, ALPL, NOTCH2, S100A2, CST6, PDCD4, RNF111, RBM38, MME, TNFRSF10A, BMP2, CEBPA, FOXP3, ZMYND11, NOTCH1, KIF1B, EXT2, IKZF1, TP53INP1, PHACTR4, FOXA2, RASSF3, CSNK1A1, GPC3, PBRM1, XPO5, FH, TXNIP, NCOA5, NKX2-8, RBM5, PRDM11, TNFRSF18, HPGD, CST5, SHANK2, IRF5, EGR1, PHLPP1, TBX5, DOK2, LMNTD1, LMX1B, SPINT2, LRP1B, UBIAD1, AKR1B1, GABARAP, EPHB6, PEA15, EPB41, DUSP5, CCDC136, ABI2, GSN, SDHD, EBF3, EPHB2, ADARB1, BCL2L11, UIMC1, KDM3A, PACRG, TRIB2, LOX, EGLN3, PYCARD, FOXL2, BMP4, PHLDA2, XAF1, CDH13, POU6F2, SASH1, GLS2, UBE4B, PAX6, LIMA1, DCLRE1A, DNAJA3, SKP2, SIRT4, ZNF185, PRKCD, DLEC1, EHF, SH3GLB1, HLTF, KLK3, THSD1, TAT, MSMB, AIP, AXIN2, TNFRSF12A, IL17A, CNOT3, TMPRSS6, CDCP1, STK10, DIDO1, PYHIN1, CADM3, RCHY1, PPARG, SUZ12, NCOA4, IFT88, PTCH1, CSMD1, ATM, ERBB4, LIN9, DDB2, CREB3L4, DKK3, HECA, ZNF366, AIM2, DNAJC11, CDH1, HBP1, SPON2, PML, CXCL12, EXTL1, E2F2, FBXO31, WDR48, FAT4, FOXA1, ZNF382, CSDE1, DCDC2, PCDH8, G0S2, FOXD3, MTUS1, THRA, CADM4, DNAJB4, IRAG1, APC, PIWIL2, TNFSF12, IRF8, SOX15, CHUK, ARL6IP5, PRDM4, SFN, S100A11, IGFBP4, RB1, UCHL1, DNMT3B, FLCN, CXCL14, EDNRB, PLK5, CYB561D2, BCORL1, CAMK2N1, CCNC, RNF144A, BTG2, CYB5R2, RPL11, FLNA, PRICKLE1, ATF3, CNN1, TSC22D1, GPC5, CNDP2, WT1, SMARCA2, TREX2, LXN, TRIM24, SPTB, TCF7L2, SPI1, JUP, CREM, LIFR, EAF1, SELENBP1, MOB1B, DAPK3, BRCA1, PPARA, NR4A3, NDST4, POU2F3, SETD2, TIPE2, FHL1, SFRP5, CNTNAP2, FAS, PDS5B, KIF7, DDR2, HOMER2, HSPB7, LEFTY2, KDM5A

Column: 41467_2026_72182_MOESM11_ESM.xlsx-Supplementary_Figure_3b-gene
Genes (42): WRN, CSMD1, PPP2CB, NKX3-1, MCPH1, PDLIM2, EPHX2, MTUS1, RHOBTB2, RAB11FIP1, DLC1, PTK2B, DUSP26, DEFB1, CLN8, LPL, FDFT1, ADAM32, LEPROTL1, PPP3CC, UNC5D, ARHGEF10, TACC1, SOX7, CCAR2, RBPMS, NRG1, TRIM35, TUSC3, SLC7A2, MSR1, NAT1, PIWIL2, PSD3, KIF13B, BIN3, PPP2R2A, FGFR1, KAT6A, CLU, GATA4, BNIP3L

Column: 41467_2026_72182_MOESM11_ESM.xlsx-Supplementary_Figure_4d-gene_name
Genes (15): BRCA2, JAK1, PDE4D, FOXP1, MYC, MSH2, PTEN, KLF5, CSMD1, CHD1, RB1, ZFHX3, APC, TP53, ERG
